Paper: PMC3423419
Gene lists read by software from the paper's tables and supplementary files (Rummagene). Names were converted to human gene symbols, whatever the organism studied; row order is not kept.

Column: pone.0042739.s009.pdf-0-Gene
Caption: correlation between miR-191 levels and gene expression levels in our cohort (Figure 4C and **Table S8**)  Target genes associated with mir-191 expression in retinoblastoma tumors. (PDF)  Click here for additional data file
Genes (18): GNG4, CEP164, DCP2, SLC12A2, GREM2, SLC39A14, JAM2, C6orf89, PHLDA2, E2F3, AMDHD1, ATP1B1, MYO3A, SYT13, ABCC4, HOXC6, EML6, RABGAP1L
